Paper: PMC7531269
Source: Rummagene, which extracts columns of genes from supplementary tables. Genes are given as human symbols even where the study used another organism, and not in the table's order.

Column: fonc-10-01526.nxml--Gene_symbol
Caption: expressions of circRNAs and their clinical significances associated with human GC are summarized below (**Table 1**)  Expression of CircRNAs associated with human gastric cancersPVT1LMTK2HIAT1LARP4LPHN2YAP1KIAA1244ATL2AGO2DONSONFAT1FNDC3BAKT3RBMS3PDSS1CUL2PSMC3NF1RAP1GAPDLSTCACTINNRIP1
Genes (21): LARP4 RAP1GAP RBMS3 PSMC3 PDSS1 AKT3 SLC71A1 DONSON FAT1 ARFGEF3 CUL2 LMTK2 CACTIN ATL2 DLST NRIP1 FNDC3B AGO2 NF1 YAP1 ADGRL2
